Paper: PMC5282786
Source: Rummagene, which extracts columns of genes from supplementary tables. Genes are given as human symbols even where the study used another organism, and not in the table's order.

Column: 12918_2017_398_MOESM1_ESM.docx-0-Gene_Symbol
Genes (23): ADRB2, ADRB3, AGRP, AKR1C2, ENPP1, FTO, GHRL, LEP, LEPR, MC3R, MC4R, NR0B2, NTRK2, PCSK1, POMC, PPARG, PPARGC1B, SDC3, SIM1, SLC6A14, UCP1, UCP2, UCP3

Column: 12918_2017_398_MOESM1_ESM.docx-1-Gene_Symbol
Genes (90): ABCC8, ABCG5, ACACA, ACACB, ACCS, ACE, ACP1, ADA, ADCYAP1, ADD1, ADIPOQ, ADIPOR1, ADIPOR2, ADORA1, ADORA2A, ADORA2B, ADRA1B, ADRA2A, ADRA2B, ADRB1, ADRB2, ADRB3, AEBP1, AGPAT1, AGPAT2, AGRP, AGT, AHR, AKT1, AKT2, ALMS1, AMACR, ANGPTL4, APOA1, APOA2, APOA4, APOB, APOC1, APOC3, APOD, APOE, AQP7, AR, ARID5B, ARL6, ARNT, ASIP, ASPA, ASRGL1, ATP1A2, ATRN, BATF, BBS1, BBS2, BBS4, BBS5, BBS7, BDNF, BRS3, BSCL2, C3, CALCA, CAPN10, CARTPT, CAV1, CCK, CCKAR, CD36, CDH2, CDKN1A, CDKN1B, CEBPA, CEBPB, CEBPD, CHM, CHRM3, CIDEA, CLOCK, CNR1, CNTF, COL6A2, COL8A2, CORT, CPE, CREB1, PLIN2, RUNX1T1, TTC8, UBE3A, VPS13B

Column: 12918_2017_398_MOESM1_ESM.docx-1-Gene_Symbol_1
Genes (91): CFD, CRH, CRHR1, CRHR2, CYP19A1, CYP7A1, DBH, DBI, DDIT3, DGAT1, DGAT2, DHCR24, DIO2, DLK1, DRD2, DRD3, DRD4, EIF4EBP1, ENPP1, ESR1, ESRRA, ETS1, FABP2, FABP4, FASN, FGF1, FGFR3, FMR1, FOSB, FOXA2, FOXC2, FOXO1, FSHR, GABRG3, GAD2, GAL, GAMT, GATA2, GATA3, GCG, GCK, GDF3, GFRA2, GH1, GHR, GHRH, GHRHR, GHRL, GHSR, GIPR, GNAI1, GNAS, GNB3, GNG3, GNRH1, GPAM, GPC3, GPC4, GPD1, GPD2, GPX1, GSK3B, H6PD, HCRT, HCRTR1, HCRTR2, HMGA2, HRH1, HRH3, HSD11B1, HSD3B1, HSPA1B, HTR1B, HTR2A, HTR2C, HTT, IAPP, ICAM1, ID2, ID3, IDE, IDH1, IGF1, IGF2, MCHR1, MSTN, MTOR, NPBWR1, NR3C1, POU3F4, TPGS1

Column: 12918_2017_398_MOESM1_ESM.docx-1-Gene_Symbol_2
Genes (90): CYB5R4, EIF2S3, IKBKB, IL1A, IL1RN, IL6, IL6R, INS, INSIG1, INSR, IRS1, IRS2, ITGAM, JUN, KCNA3, KCNJ11, KL, LDLR, LEP, LEPR, LHB, LIFR, LIPC, LIPE, LMNA, LPIN1, LPL, LRPAP1, MAGEL2, MAOA, MAPK8IP1, MC3R, MC4R, MECP2, MEN1, MIF, MKKS, MKRN3, MMP19, MT1A, MYC, NDN, NHLH2, NMU, NPPA, NPPB, NPR1, NPR3, NPY, NPY1R, NPY2R, NPY5R, NR0B2, NR2F1, NR3C1, NR5A1, NRF1, NTS, NTSR1, OXT, OXTR, PARP1, PAX6, PCK1, PCSK1, PCSK1N, PDE3B, PHF6, PIK3R1, PIP4K2B, PLA2G1B, PLIN1, PLSCR1, PLSCR3, PMCH, PMM2, PNMT, POMC, PON2, PPARA, PPARD, PPARG, PPARGC1A, PPARGC1B, PPP1R3A, PPP1R3C, PPY, PRLH, RBMX, SERPINE1

Column: 12918_2017_398_MOESM1_ESM.docx-1-Gene_Symbol_3
Genes (86): ACSM3, MKRN3, OFD1, PDYN, PRKAA2, PRKACA, PRKACB, PRKAG3, PRKAR1A, PRKAR2B, PRKCQ, PRLR, PROP1, PTGER1, PTGER3, PTGER4, PTGFR, PTGIR, PTGS2, PTPN1, PTPN11, PTPRF, PTTG1, PYY, RAB3GAP1, RARA, RARG, RASGRF1, RB1, RBL1, REN, RETN, RPS6KA3, RPS6KB1, RXRA, RXRB, RXRG, SCARB1, SCD, SDC1, SDC3, SERPINE1, SFRP1, SIM1, SLC27A1, SLC27A4, SLC2A2, SLC2A4, SLC6A14, SLC6A2, SLC6A3, SNRPN, SOCS3, SORBS1, SPARC, SREBF1, STAT1, STAT3, STAT5A, STAT5B, STK25, TBX3, TCF4, TFAP2A, TGFB1, THRA, THRB, TKT, TNF, TNFRSF1B, TRH, TUB, UBL5, UCP1, UCP2, UCP3, UNC5C, VDR, VGF, VLDLR, VSX1, WNT1, WNT10B, WNT5B, WT1, ZFP36
